Paper: PMC9412753 (part 2 of 2)
Gene lists read by software from the paper's tables and supplementary files (Rummagene). Names were converted to human gene symbols, whatever the organism studied; row order is not kept.

Column: Table_1.xlsx-Sheet1-Unnamed_17
Caption: group with FPKM less than 0.5, we acquired 1231 genes for further analysis ( **Supplementary Table 1**)  Click here for additional data file
Genes (28): ACTR1A, ARCN1, ARF1, BNIP1, CCDC88A, COPA, COPB1, COPB2, COPE, COPG1, COPG2, COPZ1, COPZ2, DIPK2A, KDELR1, KDELR2, KDELR3, PACS1, PACSIN1, SCYL1, SEC22B, TMED10, TMED2, TMED3, TMED7, USE1, VMA12, VMA22

Column: Table_1.xlsx-Sheet1-Unnamed_18
Caption: group with FPKM less than 0.5, we acquired 1231 genes for further analysis ( **Supplementary Table 1**)  Click here for additional data file
Genes (67): AKAP9, ANGEL1, AZIN2, B3GAT3, BCL9, BOK, CCN2, COG3, COPZ2, FKTN, GBF1, GOLGA2, GOLGA5, GOLGA6A, GOLGA6B, GOLGA6C, GOLGA6D, GOLGA6L7, GOLGA8A, GOLGA8B, GOLGA8G, GOLGA8H, GOLGA8J, GOLGA8K, GOLGA8M, GOLGA8N, GOLGA8O, GOLGA8Q, GOLGA8R, GOLGA8S, GOLGA8T, GOLGB1, GOLIM4, GOSR1, HLA-G, HOOK3, IFT20, KDELR1, KDELR2, KDELR3, LIMK2, LRPAP1, MAN2A1, MAP6, MAP6D1, MPPE1, NUCB1, PHTF1, PIK3R1, RAB29, RAB30, RETREG1, RNF183, SCFD1, SCYL1, SLC10A7, SLC35H1, TMED10, TMED5, TRAPPC3, TRAPPC3L, TRAPPC6A, TRAPPC6B, TRIP11, TRPC7, UBXN2A, YIPF6

Column: Table_1.xlsx-Sheet1-Unnamed_19
Caption: group with FPKM less than 0.5, we acquired 1231 genes for further analysis ( **Supplementary Table 1**)  Click here for additional data file
Genes (94): APP, AREG, B2M, CD59, CD74, CNIH1, CNIH2, CNIH3, CNIH4, COL7A1, CRYZL2P-SEC16B, CTSC, CTSZ, DDHD2, ECPAS, ERGIC1, ERGIC2, ERGIC3, F5, F8, FOLR1, GOLGA2, GOSR2, GRIA1, HFE, HLA-A, HLA-B, HLA-C, HLA-DPA1, HLA-DPB1, HLA-DQA1, HLA-DQA2, HLA-DQB1, HLA-DQB2, HLA-DRA, HLA-DRB1, HLA-DRB3, HLA-DRB4, HLA-DRB5, HLA-E, HLA-F, HLA-G, IER3IP1, KLHL12, LMAN1, LMAN1L, LMAN2, LMAN2L, MCFD2, PCSK9, PDCD6, PEF1, PITPNM3, SAR1A, SAR1B, SCAP, SEC13, SEC16A, SEC16B, SEC22B, SEC23A, SEC23B, SEC23IP, SEC24A, SEC24B, SEC24C, SEC24D, SEC31A, SEC31B, SERPINA1, SREBF1, SREBF2, STX17, STX5, TEX261, TGFA, TICAM2, TMED1, TMED10, TMED2, TMED3, TMED4, TMED5, TMED6, TMED7, TMED9, USO1, VMA21, VTI1A, VTI1B, YIF1A, YIF1B, YIPF5, YIPF6

Column: Table_1.xlsx-Sheet1-Unnamed_20
Caption: group with FPKM less than 0.5, we acquired 1231 genes for further analysis ( **Supplementary Table 1**)  Click here for additional data file
Genes (1133): AADAC, ABCA1, ABCB6, ABCB9, ABCC6, ABCD1, ABCD4, ABCG1, ABHD12, ABHD12B, ABHD4, ACER1, ACER3, ACSL1, ACSL3, ACSL4, ACSL5, ACSL6, ADPGK, AGMO, AGPAT1, AGPAT2, AGPAT3, AGPAT4, AGPAT5, AGTRAP, AHCYL1, AKAP6, ALDH3A2, ALG1, ALG10, ALG11, ALG12, ALG13, ALG14, ALG2, ALG3, ALG5, ALG6, ALG8, ALG9, ALOX5AP, AMFR, ANKLE2, ANKRD13C, ANKS4B, ANO5, ANTXR2, ANXA7, APH1A, APOB, APOL2, APOO, AQP11, ARCN1, AREG, ARHGAP32, ARL6IP1, ARL6IP5, ARMC10, ART1, ARV1, ASPH, ASPNAT, ATF6, ATF6B, ATG101, ATG13, ATG14, ATG2A, ATG2B, ATG9A, ATL1, ATL2, ATL3, ATP10A, ATP10B, ATP10D, ATP11C, ATP13A1, ATP2A1, ATP2A2, ATP2A3, ATP6AP1, ATP6AP2, ATP8B2, ATP8B3, ATXN3, AUP1, AWAT1, AWAT2, B2M, B3GALNT2, B3GAT1, B3GLCT, BAX, BCAP29, BCAP31, BCL2, BECN1, BET1, BFAR, BICD2, BNIP1, BOK, BSCL2, BSG, C2CD2L, C3orf52, CALHM1, CALR, CALR3, CALU, CAMK2B, CAMK2D, CAMK2G, CANT1, CANX, CARD19, CASP4, CASQ1, CASQ2, CAV1, CCDC47, CD1D, CD4, CD59, CD74, CDC14C, CDC42, CDIPT, CDK1, CDKAL1, CDS1, CDS2, CEPT1, CERS1, CERS2, CERS3, CERS4, CERS5, CERS6, CERT1, CFTR, CH25H, CHERP, CHODL, CHPT1, CHRM3, CISD2, CKAP4, CLCC1, CLCN4, CLGN, CLMN, CLN3, CLN6, CLN8, CLSTN1, CLSTN2, CLSTN3, CNEP1R1, CNIH1, CNIH2, CNIH3, CNIH4, COPA, COPB1, COPB2, COPE, COPG1, COPG2, COPZ1, COPZ2, CPT1C, CPTP, CREB3, CREB3L1, CREB3L2, CREB3L3, CREB3L4, CRYZL2P-SEC16B, CSPG5, CTAGE1, CTAGE15, CTAGE4, CTAGE6, CTAGE8, CTAGE9, CTDNEP1, CYB561D2, CYB5A, CYB5R1, CYB5R2, CYB5R3, CYB5R4, CYB5R5, CYBA, CYBB, CYBC1, CYP17A1, CYP19A1, CYP1A1, CYP1A2, CYP1B1, CYP21A2, CYP26A1, CYP26B1, CYP26C1, CYP2A13, CYP2A6, CYP2A7, CYP2B6, CYP2C18, CYP2C19, CYP2C8, CYP2C9, CYP2D6, CYP2E1, CYP2F1, CYP2J2, CYP2R1, CYP2S1, CYP2U1, CYP2W1, CYP39A1, CYP3A4, CYP3A43, CYP3A5, CYP3A7, CYP46A1, CYP4A11, CYP4A22, CYP4B1, CYP4F11, CYP4F12, CYP4F2, CYP4F22, CYP4F3, CYP4F8, CYP4V2, CYP4X1, CYP4Z1, CYP51A1, CYP7A1, CYP7B1, CYP8B1, DAD1, DCSTAMP, DDN, DDOST, DDRGK1, DEGS1, DEGS2, DERL1, DERL2, DERL3, DGAT1, DGAT2, DGAT2L6, DHCR24, DHCR7, DHDDS, DHRS3, DHRS4, DHRS7B, DHRS7C, DHRS9, DIO1, DIPK1A, DIPK1B, DIPK1C, DISP3, DLG1, DMPK, DNAJA1, DNAJB12, DNAJB14, DNAJB2, DNAJB9, DNAJC1, DNAJC14, DNAJC18, DNAJC25, DNM1L, DOLK, DOLPP1, DPAGT1, DPM1, DPM2, DPM3, DRD1, DST, DTNBP1, DUOXA1, DUOXA2, EBP, EBPL, EDA, EDEM1, EGFR, EI24, EIF2AK3, EIF5A, EIF5A2, EIF5AL1, ELAPOR1, ELOVL1, ELOVL2, ELOVL3, ELOVL4, ELOVL5, ELOVL6, ELOVL7, EMC1, EMC10, EMC2, EMC3, EMC4, EMC6, EMC7, EMC8, EMC9, EMD, ENTPD2, EPHX1, EPM2AIP1, ERAP1, ERAP2, ERG28, ERGIC1, ERGIC2, ERGIC3, ERLIN1, ERLIN2, ERMARD, ERMP1, ERN1, ERN2, ERO1A, ERO1B, ERP44, ESYT1, ESYT2, ESYT3, EVA1A, EXT1, EXT2, EXTL1, EXTL2, EXTL3, FA2H, FAAH, FADS1, FADS2, FADS3, FAF1, FAF2, FAM8A1, FATE1, FAXDC2, FDFT1, FICD, FITM1, FITM2, FKBP1A, FKBP1B, FKBP2, FKBP8, FLRT1, FLRT2, FLRT3, FMN1, FMN2, FMO1, FMO2, FMO3, FMO4, FMO5, FOLR1, FTCD, FZD6, FZD9, G6PC1, G6PC2, G6PC3, GABARAPL2, GALNT1, GALNT2, GBA2, GDPD1, GDPD3, GET1, GET3, GGCX, GHRHR, GIMAP1, GJA1, GJB1, GJC1, GNAI3, GNRH1, GORASP2, GOSR2, GPAA1, GPAT3, GPAT4, GPER1, GPR37, GPSM1, GRAMD1A, GRAMD1B, GRAMD1C, GRAMD2A, GRAMD4, GRIA1, GRIA2, GRIP1, GRM6, GSG1, GUCY2C, GUCY2D, GUCY2F, HACD1, HACD2, HACD3, HACD4, HACL2, HERPUD1, HFE, HHAT, HHATL, HLA-A, HLA-B, HLA-C, HLA-DPA1, HLA-DPB1, HLA-DQA1, HLA-DQA2, HLA-DQB1, HLA-DQB2, HLA-DRA, HLA-DRB1, HLA-DRB3, HLA-DRB4, HLA-DRB5, HLA-E, HLA-F, HLA-G, HM13, HMGCLL1, HMGCR, HMOX1, HMOX2, HPD, HPN, HRC, HSD11B1, HSD11B2, HSD17B12, HSD17B2, HSD17B3, HSD17B7, HSD3B1, HSD3B2, HSD3B7, HSP90B1, HSPA5, HTRA2, ICMT, IER3IP1, IFI27, IFNGR2, IKBIP, IL15RA, ILDR2, INSIG1, INSIG2, IRAG1, IRAG2, IRGC, IRGM, ITPR1, ITPR2, ITPR3, ITPRIP, JAGN1, JKAMP, JPH1, JPH2, JPH3, JPH4, JSRP1, KASH5, KCNA2, KCNK2, KDELR1, KDELR2, KDELR3, KDSR, KLHL14, KLHL41, KPNA2, KRTCAP2, KSR1, KTN1, LBR, LCLAT1, LCTL, LDAF1, LMAN1, LMAN1L, LMAN2, LMAN2L, LMBR1L, LMBRD1, LMF1, LMF2, LNPK, LPCAT1, LPCAT2, LPCAT3, LPCAT4, LPGAT1, LPIN1, LPIN2, LPIN3, LRAT, LRIT1, LRIT3, LRPPRC, LRRC59, LRRC8B, LRRC8C, LRRC8D, LRRC8E, LRRK2, LSS, LTC4S, MACO1, MAGT1, MAN1B1, MAP3K5, MAPK8IP1, MARCHF1, MARCHF2, MARCHF5, MARCHF6, MBOAT1, MBOAT2, MBOAT4, MBOAT7, MBTPS1, MBTPS2, MCFD2, MCTP1, MEST, MFSD2A, MGAT4D, MGLL, MGST1, MGST2, MGST3, MIA2, MIA3, MLANA, MLEC, MMGT1, MMP23B, MMP27, MOGAT1, MOGAT2, MOGAT3, MOGS, MOSPD1, MOSPD2, MOSPD3, MOXD1, MPDU1, MR1, MRAP, MRAP2, MRLN, MSMO1, MTDH, MTOR, MX1, MYMX, MYORG, MYRF, MYRFL, NAT8, NAV3, NBAS, NCEH1, NCLN, NDRG4, NECAB3, NEU4, NFE2L1, NOMO1, NOMO2, NOMO3, NOS1, NOS1AP, NOTCH1, NOTCH2, NOTCH3, NOTCH4, NOX4, NOX5, NPLOC4, NR3C2, NRROS, NSDHL, NSG1, NUP210, NUP62, NUS1, NUTF2, OCA2, ORMDL1, ORMDL2, ORMDL3, OS9, OSBP, OSBPL3, OSBPL5, OSBPL6, OSBPL7, OSBPL8, OST4, OSTC, OTOF, OTULINL, P4HTM, PAFAH2, PANX1, PARP16, PCYT1A, PCYT1B, PCYT2, PDCD6, PDIA3, PDIA5, PDIA6, PDZD8, PEDS1, PEMT, PEX16, PGAP1, PGAP2, PGAP3, PGRMC1, PHTF1, PI4KB, PIEZO1, PIGA, PIGB, PIGC, PIGF, PIGG, PIGH, PIGK, PIGL, PIGM, PIGN, PIGO, PIGP, PIGQ, PIGS, PIGT, PIGU, PIGV, PIGW, PIGX, PIGY, PIGZ, PIK3R1, PIP4K2B, PITPNB, PITPNM1, PJA2, PKD2, PKMYT1, PLA2G2A, PLA2G4A, PLA2G4C, PLAUR, PLCD4, PLD1, PLD2, PLD3, PLD4, PLN, PLOD1, PLOD2, PLOD3, PLP2, PLPP2, PLPP3, PLPP7, PMEL, PML, PNLDC1, PNPLA2, PNPLA3, PNPLA6, PNPLA7, PNPLA8, PNPT1, POFUT2, POM121, POM121C, POMGNT2, POMK, POMT1, POMT2, POR, PORCN, PPM1L, PPP1R15A, PREB, PROS1, PSEN1, PSEN2, PSENEN, PSKH1, PTDSS1, PTDSS2, PTGDS, PTGES, PTGFRN, PTGIS, PTGS1, PTGS2, PTPN1, PTPN5, PYURF, RAB10, RAB14, RAB18, RAB1B, RAB21, RAB2A, RAB2B, RAB3GAP1, RAB3GAP2, RAB6A, RAB9A, RAC1, RANBP2, RASGRF2, RASGRP1, RB1CC1, RCE1, RDH10, RDH11, RDH12, RDH14, RDH16, RDH5, REEP1, REEP2, REEP3, REEP4, REEP6, RETREG1, RETSAT, RFT1, RHBDD1, RHBDD2, RHBDF1, RHBDF2, RHEB, RHOA, RHOG, RIC3, RINT1, RNF103, RNF121, RNF125, RNF13, RNF133, RNF139, RNF145, RNF170, RNF175, RNF180, RNF183, RNF185, RNF186, RNF19B, RNF26, RNF43, RNF5, RNFT1, RP9, RPE65, RPL27, RPN1, RPN2, RPS26, RPS27A, RPS28, RPS29, RRBP1, RSAD2, RTN1, RTN2, RTN3, RTN4, RYR1, RYR2, RYR3, SACM1L, SAMD8, SAR1B, SARAF, SBF1, SC5D, SCAP, SCARA3, SCARB2, SCD, SCD5, SCFD1, SDCBP, SDF2L1, SDR16C5, SEC11A, SEC11C, SEC13, SEC16A, SEC16B, SEC22A, SEC22B, SEC22C, SEC23A, SEC23B, SEC24A, SEC24B, SEC24C, SEC24D, SEC31A, SEC31B, SEC61A1, SEC61A2, SEC61B, SEC61G, SEC62, SEC63, SEL1L, SEL1L2, SELENOI, SELENOK, SELENON, SELENOS, SELENOT, SERINC1, SERP1, SERP2, SEZ6L, SEZ6L2, SFTPA1, SFTPA2, SFTPB, SFTPC, SFTPD, SGK1, SGMS1, SGMS2, SGPL1, SGPP1, SGPP2, SHISA2, SHISA3, SHISA5, SIGMAR1, SLC10A7, SLC16A11, SLC17A3, SLC18A1, SLC27A2, SLC27A4, SLC27A5, SLC28A3, SLC33A1, SLC35B1, SLC35B2, SLC35B3, SLC35B4, SLC35D1, SLC35G1, SLC37A1, SLC37A2, SLC37A3, SLC37A4, SLC39A1, SLC39A7, SLC51A, SLC8A3, SLC9A1, SLC9A6, SLN, SMIM14, SMPD4, SOAT1, SOAT2, SORL1, SORT1, SPAST, SPCS1, SPCS2, SPCS3, SPINK5, SPPL2A, SPPL2B, SPPL2C, SPPL3, SPTLC1, SPTLC2, SPTLC3, SPTSSA, SPTSSB, SQLE, SRD5A1, SRD5A2, SRD5A3, SREBF1, SREBF2, SRI, SRL, SRP9, SRPRA, SRPRB, SSR1, SSR2, SSR3, SSR4, STARD3, STARD3NL, STBD1, STIM1, STIM2, STIMATE, STING1, STRIT1, STS, STT3A, STT3B, STX17, STX18, STX5, SUCO, SURF4, SVIP, SYNE1, SYNE2, SYNE3, SYNE4, SYVN1, TAP1, TAP2, TAPBP, TAPBPL, TAPT1, TBC1D20, TBL2, TBXAS1, TECR, TESPA1, TEX2, TEX261, TEX264, TGFA, THADA, TKT, TLCD3B, TLR3, TLR7, TLR8, TLR9, TM4SF20, TM6SF2, TM7SF2, TMBIM6, TMC6, TMC8, TMCC1, TMCC2, TMCC3, TMCO1, TMED1, TMED10, TMED2, TMED3, TMED4, TMED5, TMED6, TMED7, TMED9, TMEM106C, TMEM109, TMEM119, TMEM129, TMEM132A, TMEM147, TMEM14A, TMEM170A, TMEM174, TMEM178A, TMEM203, TMEM208, TMEM214, TMEM258, TMEM259, TMEM33, TMEM38A, TMEM38B, TMEM39A, TMEM39B, TMEM41B, TMEM50B, TMEM67, TMEM86B, TMEM97, TMEM98, TMPRSS3, TMTC2, TMX1, TMX2, TMX3, TNPO3, TOR1A, TOR1AIP2, TPTE2, TRAF2, TRAM1, TRAM1L1, TRAM2, TRDN, TREX1, TRIM13, TRIM59, TRIQK, TRPM8, TSPO2, TTYH1, TUSC3, TXNDC11, TYRO3, UBA1, UBA5, UBA52, UBAC2, UBB, UBC, UBE2J1, UBE2J2, UBIAD1, UBQLN4, UBXN1, UBXN4, UBXN7, UBXN8, UCHL1, UFD1, UFL1, UGT1A1, UGT1A10, UGT1A3, UGT1A4, UGT1A5, UGT1A6, UGT1A7, UGT1A8, UGT1A9, UGT2A1, UGT2A2, UGT2B10, UGT2B11, UGT2B15, UGT2B17, UGT2B28, UGT2B4, UGT2B7, UGT3A1, ULK1, UNC93B1, UPK3A, USE1, USP17L2, USP19, VAMP7, VAPA, VAPB, VCP, VKORC1, VKORC1L1, VMA12, VMA21, VMA22, VPS13A, VRK2, VTI1A, VTI1B, WFS1, WLS, XBP1, XPO1, XXYLT1, YIF1A, YIF1B, YIPF5, YIPF7, ZC3H12A, ZDHHC1, ZDHHC11, ZDHHC12, ZDHHC14, ZDHHC16, ZDHHC2, ZDHHC22, ZDHHC4, ZDHHC6, ZDHHC9, ZFAND2B, ZFYVE1, ZFYVE27, ZMPSTE24, ZNRF4, ZW10

Column: Table_1.xlsx-Sheet1-Unnamed_21
Caption: group with FPKM less than 0.5, we acquired 1231 genes for further analysis ( **Supplementary Table 1**)  Click here for additional data file
Genes (73): AREG, ASPSCR1, ATP6AP1, AZIN2, BCAP31, BET1, CALR, CD55, CD59, CLN8, CNIH1, CNIH2, CNIH3, COL7A1, COPZ2, CSNK1D, CTSC, CTSZ, DCSTAMP, ERGIC1, ERGIC2, ERGIC3, F5, F8, FOLR1, GOLGA2, GORASP1, GOSR2, GRIA1, INS, KDELR1, LAMP5, LMAN1, LMAN1L, LMAN2, MCFD2, MPPE1, NAT8, PIEZO1, PLPP3, PRRG4, RAB1B, RAB2A, ROBO1, SEC22B, SERPINA1, SLC35H1, SPPL3, STING1, STX17, STX5, SURF4, TAP1, TAP2, TAPBP, TBC1D20, TGFA, TM6SF2, TMED1, TMED10, TMED2, TMED3, TMED5, TMED7, TMED9, TRIP11, VMA12, VMA21, VMP1, WHAMM, YIF1A, YIF1B, YKT6

Column: Table_1.xlsx-Sheet1-Unnamed_23
Caption: group with FPKM less than 0.5, we acquired 1231 genes for further analysis ( **Supplementary Table 1**)  Click here for additional data file
Genes (1221): A1CF, AADAC, ABCA1, ABCA8, ABCC6, ABCD1, ABCD4, ABCG1, ABHD12, ABHD4, ABI1, ACER3, ACKR2, ACO1, ACSL1, ACSL3, ACSL4, ACSL5, ACSL6, ADAM10, ADAMTS13, ADAMTS5, ADAMTS9, ADAMTSL4, ADPGK, AFP, AGA, AGL, AGMO, AGPAT1, AGPAT2, AGPAT3, AGPAT4, AGPAT5, AGTRAP, AHCYL1, AHCYL2, AHSA1, AHSG, AIMP1, AKAP6, AKAP9, ALB, ALDH3A1, ALG1, ALG10, ALG10B, ALG11, ALG12, ALG13, ALG2, ALG3, ALG5, ALG6, ALG8, ALG9, ALKBH1, ALOX5AP, ANGEL1, ANKLE2, ANKRD13C, ANO5, ANO7, ANO8, ANP32A, ANTXR2, ANXA7, AOC3, APBB1, APEX1, APH1A, APH1B, APLP2, APOA1, APOA2, APOA4, APOA5, APOB, APOC1, APOE, APOL1, APOL2, APOO, ARB2A, ARHGAP32, ARHGAP5, ARL6IP5, ARMC10, ARSA, ARSB, ARSD, ARSF, ARSG, ARSJ, ARSK, ARSL, ARV1, ASGR2, ASPH, ASPSCR1, ASS1, ATG101, ATG13, ATG14, ATG2A, ATG2B, ATG9A, ATL2, ATL3, ATP10D, ATP11A, ATP11B, ATP11C, ATP13A1, ATP1A1, ATP2C1, ATP6AP1, ATP6AP2, ATP7A, ATP8A1, ATP8B1, ATP8B2, B3GALNT2, B3GAT1, B3GAT3, B3GLCT, BACE1, BACE2, BCHE, BCL2L10, BCL9, BECN1, BICD2, BMP4, BNIP1, BNIP3, BNIP3L, BPIFB2, BSCL2, BSG, C1QTNF1, C2CD2L, C3, C4A, CALCRL, CALU, CAMK2B, CAMK2G, CANT1, CARD19, CAST, CAT, CATSPER3, CAVIN1, CBLN3, CCDC134, CCDC3, CCDC88A, CCDC88B, CCN1, CCN2, CCNA2, CD1D, CD320, CD3E, CD4, CD74, CDC42, CDH2, CDIPT, CDK1, CDKAL1, CDNF, CDS1, CDS2, CEPT1, CERCAM, CERS2, CERS4, CERS5, CERS6, CES1, CES2, CES3, CFP, CGRRF1, CHEK2, CHERP, CHI3L1, CHORDC1, CHP1, CHPT1, CIB1, CIDEC, CISD2, CLCC1, CLCN4, CLDN14, CLEC2D, CLMN, CLN3, CLN5, CLN6, CLN8, CLSTN1, CLSTN3, CMYA5, CNBP, CNEP1R1, CNPY2, CNPY3, COL12A1, COL14A1, COL16A1, COL18A1, COL1A1, COL1A2, COL21A1, COL25A1, COL26A1, COL27A1, COL3A1, COL4A1, COL4A2, COL4A4, COL4A5, COL5A1, COL5A2, COL5A3, COL6A1, COL6A2, COL6A3, COL8A2, COL9A3, COLGALT1, CP, CPEB4, CPED1, CPQ, CPTP, CRAT, CRELD2, CRTAP, CSF1, CST3, CST7, CTDNEP1, CTSA, CTSW, CWH43, CXXC1, CYB561D2, CYB5R1, CYB5R2, CYB5R3, CYB5R4, CYB5R5, CYBA, CYBB, CYBC1, CYP1A1, CYP1A2, CYP1B1, CYP21A2, CYP26A1, CYP26B1, CYP2A13, CYP2A6, CYP2A7, CYP2B6, CYP2C18, CYP2C19, CYP2C8, CYP2C9, CYP2D6, CYP2E1, CYP2J2, CYP2R1, CYP2S1, CYP2U1, CYP39A1, CYP3A4, CYP3A43, CYP3A5, CYP3A7, CYP4A11, CYP4A22, CYP4F11, CYP4F12, CYP4F2, CYP4F22, CYP4F3, CYP4V2, CYP4X1, CYP4Z1, CYP51A1, CYP7A1, CYP7B1, CYP8B1, DAG1, DBH, DBI, DDHD2, DDR2, DEGS1, DGAT1, DGAT2, DHCR24, DHCR7, DHDDS, DHRS1, DHRS3, DHRS4, DHRS7B, DHRS9, DIAPH2, DIO1, DIPK1A, DIPK1B, DIPK2A, DLG1, DLG4, DMPK, DMTF1, DNAJC14, DNAJC25, DNASE1L1, DNASE1L3, DNM1L, DOLK, DOLPP1, DPAGT1, DPM1, DPM3, DRD1, DSE, DST, DTNBP1, DUS2, EBI3, EBP, EBPL, EDA, EDN1, EEF1B2, EEF1D, EGFR, EHD4, EI24, EIF5A, EIF5A2, EIF5AL1, ELAVL1, ELOVL1, ELOVL2, ELOVL5, ELOVL7, ENAM, ENTPD2, ENTPD5, EOGT, EPHA4, EPHB1, EPHX1, EPM2AIP1, ERAP1, ERAP2, ERG28, ERMARD, ESD, ESYT1, ESYT2, EVA1A, EXT1, F3, FAAH, FADS1, FADS2, FADS3, FAM20A, FAM20C, FAXDC2, FBN1, FDFT1, FGA, FGB, FGD5, FGFR3, FGFR4, FGG, FIBIN, FITM1, FITM2, FKBP10, FKBP1B, FKBP2, FKBP7, FKBP8, FKBP9, FKRP, FKTN, FLRT3, FLT3, FMO1, FMO2, FMO3, FMO4, FMO5, FN1, FNDC4, FNDC5, FOS, FSTL1, FSTL3, FTCD, FUCA2, FURIN, FYN, FZD6, G6PC1, G6PC3, GABARAP, GABARAPL1, GABARAPL2, GALNT1, GALNT2, GASK1A, GBA1, GBA2, GDPD1, GDPD3, GGCX, GHDC, GIGYF2, GIMAP1, GIMAP2, GIMAP7, GIMAP8, GJA1, GJB1, GLB1, GLUD1, GLUL, GNAI2, GNAI3, GNPNAT1, GNRH1, GOLGA5, GOLGA6A, GOLGA6B, GOLGA8A, GOLGA8B, GOLGA8M, GOLGA8N, GOLIM4, GOLM1, GOLT1B, GPAT3, GPAT4, GPC3, GPER1, GPKOW, GPR37, GPX7, GPX8, GRAMD1A, GRAMD1B, GRAMD1C, GRAMD4, GRID1, GRN, GSTM2, H6PD, HACD1, HACD2, HACD3, HACD4, HACE1, HACL2, HADHB, HAX1, HFE, HGFAC, HHAT, HK2, HLA-B, HLA-C, HLA-DPA1, HLA-DPB1, HLA-DQA1, HLA-DQA2, HLA-DQB1, HLA-DQB2, HLA-DRA, HLA-DRB1, HLA-DRB5, HLA-E, HLA-F, HLA-G, HMGCR, HMOX2, HNRNPR, HOOK2, HOOK3, HPD, HPN, HPS6, HRC, HS1BP3, HSD11B1, HSD11B2, HSD17B11, HSD17B13, HSD17B2, HSD17B3, HSD17B6, HSD17B7, HSD3B1, HSD3B2, HSD3B7, HTRA2, HTT, HYAL2, HYAL3, ICMT, IFI27, IFIT2, IFNGR2, IFT20, IGFBP3, IGFBP4, IGFBP5, IGFBP7, IKBIP, IL15RA, IL23A, IL27, ILDR2, INPP5K, IRAG1, IRAG2, ITGA5, ITIH2, ITPR2, ITPR3, ITPRIP, JAGN1, JMJD8, KCNJ2, KCNQ1, KDR, KDSR, KEAP1, KIF1C, KIF2A, KIFAP3, KLB, KNG1, KPNA2, KPNB1, KSR1, KTN1, LACC1, LAMA3, LAMA4, LAMB1, LAMB2, LAMC1, LARS1, LBR, LCLAT1, LDAF1, LDAH, LEMD2, LGALS1, LIMK2, LIPC, LLGL1, LMBR1L, LMBRD1, LMF1, LMF2, LNPK, LOXL2, LPCAT1, LPCAT2, LPCAT4, LPGAT1, LPIN1, LPIN2, LPIN3, LRAT, LRBA, LRP5, LRP6, LRPAP1, LRPPRC, LRRC59, LRRC8B, LRRC8C, LRRC8D, LRRC8E, LRTOMT, LSG1, LSS, LTBP1, LYNX1, LYPLA1, MACO1, MAN2A1, MAP2K1, MAP2K2, MAP6D1, MAPK8IP1, MARCHF1, MARCHF2, MARCHF5, MBOAT1, MBOAT2, MBOAT7, MCRS1, MCTP1, MEN1, MESD, MEST, MFGE8, MFSD2A, MGAT4A, MGAT4B, MGLL, MGRN1, MGST1, MGST2, MGST3, MINPP1, MIP, MIPEP, MOGAT1, MOGAT2, MOGAT3, MOSPD1, MOSPD2, MOSPD3, MPDU1, MR1, MRAP, MRPL13, MRTFA, MS4A4A, MSMO1, MSRB3, MTDH, MTMR12, MTMR6, MTMR9, MTOR, MTTP, MX1, MXRA7, MXRA8, MYDGF, MYO1D, MYO5A, MYORG, MYRF, NAT8, NBEAL2, NCEH1, NCF1, NCLN, NCOA2, NCSTN, NDFIP1, NDFIP2, NDUFB8, NECAB3, NENF, NEU4, NFE2L1, NKIRAS1, NLRP3, NOL3, NOMO1, NOMO2, NOMO3, NOS1AP, NOTCH1, NOTCH2, NOTCH4, NOTUM, NPC1, NPC2, NR3C2, NRROS, NSDHL, NT5C3A, NUCB1, NUCB2, NUP210, NUP62, NUS1, NUTF2, OAS1, OLFM1, OSBP, OSBPL3, OSBPL5, OSBPL6, OSBPL8, OTULINL, P2RX3, P2RY13, P3H1, P3H2, P3H3, P3H4, P4HA1, P4HA2, P4HA3, P4HTM, PACS1, PAFAH2, PANX1, PCK1, PCSK6, PCSK9, PCYT1A, PCYT2, PDCD6IP, PDCL3, PDE2A, PDE3B, PDE9A, PDGFA, PDGFB, PDGFC, PDGFD, PDXDC1, PDZD8, PEDS1, PEMT, PEX16, PEX3, PGAP2, PGAP3, PGF, PGRMC1, PGRMC2, PGS1, PHTF1, PHTF2, PI4KB, PIEZO1, PIGB, PIGF, PIGG, PIGL, PIGN, PIGO, PIGV, PIGW, PIGX, PIGZ, PIK3C2B, PINK1, PIP4K2B, PIP4K2C, PITPNB, PITPNM1, PITPNM3, PJA2, PKD1, PKD2, PKD2L1, PKHD1, PKM, PLA2G2A, PLA2G4A, PLA2G4C, PLAAT3, PLAUR, PLD1, PLD2, PLD3, PLEKHF2, PLIN1, PLIN2, PLOD1, PLOD2, PLOD3, PLP2, PLPP2, PLPP3, PMEL, PNPLA2, PNPLA3, PNPLA6, PNPLA7, PNPLA8, PNPT1, POFUT1, POFUT2, POFUT3, POGLUT1, POGLUT2, POGLUT3, POLR1G, POM121, POM121C, POMGNT2, POMK, POMP, POMT1, POMZP3, POR, PORCN, POU2F1, PPIB, PPM1L, PRDX4, PRKCA, PRKCD, PRKCE, PRKCSH, PROM1, PRRG4, PRSS23, PRXL2B, PSEN2, PSENEN, PSKH1, PSMF1, PSMG1, PTDSS1, PTDSS2, PTGDS, PTGFRN, PTGIS, PTGS1, PTN, PTP4A1, PTPRN2, PUM3, PXDN, PYCARD, QSOX1, RAB10, RAB14, RAB18, RAB21, RAB29, RAB2A, RAB2B, RAB30, RAB32, RAB38, RAB3GAP1, RAB3GAP2, RAB6A, RAB9A, RAC1, RANBP2, RASD1, RASGRP1, RB1CC1, RCE1, RCN1, RCN2, RDH10, RDH11, RDH12, RDH14, RDH16, RDH5, REEP1, REEP3, REEP4, REEP5, REEP6, RER1, RETREG1, RETSAT, RFT1, RHBDF1, RHBDF2, RHEB, RHOA, RHOG, RIC3, RNASE1, RNASET2, RNF122, RNF128, RNF13, RNF145, RNF170, RNF180, RNF19B, RNF26, RNF41, RNF43, ROBO1, RPL10, RPL13, RPL15, RPL18, RPL21, RPL24, RPL27, RPL27A, RPL34, RPL36A, RPL36AL, RPL4, RPL41, RPL5, RPL6, RPLP0, RPS21, RPS23, RPS24, RPS26, RPS28, RPS29, RPS3, RPS3A, RPS6, RPS8, RRAS2, RSAD2, RSL24D1, RTN1, RTN2, RTN3, RTN4, RTN4R, S100A1, S100A10, SACM1L, SAMD8, SARAF, SBF1, SC5D, SCAPER, SCARA3, SCARB2, SCD, SCD5, SCYL1, SDC2, SDCBP, SDF2, SDF4, SELENOF, SELENOI, SELENOM, SELENON, SELENOT, SEMA3B, SEMA4F, SERAC1, SERINC1, SERPINA10, SERPINC1, SERPIND1, SET, SFTPD, SGK1, SGMS1, SGMS2, SGPL1, SGPP1, SH3D19, SHH, SHISA5, SIGMAR1, SLC10A7, SLC16A11, SLC17A3, SLC1A1, SLC22A5, SLC26A11, SLC26A6, SLC27A1, SLC27A2, SLC27A3, SLC27A4, SLC27A5, SLC2A4, SLC30A1, SLC30A9, SLC33A1, SLC35A2, SLC35B1, SLC35B2, SLC35B3, SLC35B4, SLC35D1, SLC35G1, SLC35H1, SLC36A1, SLC37A1, SLC37A2, SLC37A3, SLC37A4, SLC39A1, SLC39A13, SLC39A6, SLC39A7, SLC51A, SLC9A1, SLC9A6, SLMAP, SMIM14, SMPD2, SMPD4, SNX10, SOAT1, SOAT2, SORT1, SPARCL1, SPHK2, SPON1, SPP1, SPP2, SPPL2A, SPPL2B, SPPL3, SQLE, SQSTM1, SRD5A1, SRD5A2, SRD5A3, SRI, SRP54, SRP68, SRP72, SRPK1, STARD3, STARD3NL, STARD4, STAU1, STAU2, STBD1, STIM1, STIM2, STIMATE, STING1, STOM, STS, STX8, SUCO, SULF1, SULF2, SUMF1, SUMF2, SURF4, SV2A, SYNCRIP, SYNE1, SYNE2, SYNE3, SYNE4, TAPBPL, TAPT1, TBXAS1, TECR, TENM1, TENM2, TEX2, TEX264, TF, TFPI, TGOLN2, THY1, TIMP1, TIRAP, TKT, TLCD4, TLR3, TLR7, TLR8, TM6SF2, TM7SF2, TMC6, TMC8, TMCC1, TMCC3, TMEM100, TMEM106C, TMEM109, TMEM119, TMEM131L, TMEM147, TMEM14A, TMEM170A, TMEM178A, TMEM203, TMEM208, TMEM214, TMEM230, TMEM38A, TMEM38B, TMEM39A, TMEM39B, TMEM41B, TMEM43, TMEM50A, TMEM50B, TMEM64, TMEM86B, TMEM8B, TMEM97, TMEM98, TMF1, TMPRSS3, TMT1A, TMTC1, TMX2, TMX3, TNC, TNPO1, TNPO3, TOR1AIP2, TOR2A, TOR3A, TOR4A, TPD52, TPGS1, TPST2, TRAM2, TRAPPC8, TRIQK, TRPM2, TRPM4, TRPM8, TRPV4, TSN, TSPAN14, TSPAN15, TSPAN33, TSPO, TXNDC11, TXNDC16, TXNRD3, TYRO3, UBA1, UBE2Z, UBIAD1, UBXN2B, UFSP2, UGT1A3, UGT1A4, UGT1A6, UGT1A9, UGT2A1, UGT2B10, UGT2B11, UGT2B15, UGT2B17, UGT2B4, UGT2B7, ULK1, UNC93B1, USE1, UTP15, UVRAG, VAC14, VASH1, VCAM1, VCAN, VCPIP1, VHL, VKORC1, VKORC1L1, VMA12, VMA21, VMA22, VMP1, VPREB3, VPS13A, VRK2, VTN, VWA1, VWF, WASHC5, WDFY4, WLS, WNT3, WNT5A, WNT5B, XDH, XPO1, XXYLT1, YIPF4, YIPF6, YTHDC2, ZC3H12A, ZDHHC1, ZDHHC11, ZDHHC11B, ZDHHC12, ZDHHC13, ZDHHC14, ZDHHC16, ZDHHC18, ZDHHC19, ZDHHC2, ZDHHC20, ZDHHC21, ZDHHC23, ZDHHC24, ZDHHC3, ZDHHC4, ZDHHC6, ZDHHC7, ZDHHC9, ZFAND2B, ZFYVE1, ZFYVE27, ZMPSTE24

Column: fendo-13-967016.nxml--Gene_symbol
Caption: and NAFLD was conducted combining with database analysis and hands-on search. As shown in **Table 1**  The searching results of related literature about the top 20 hub genes and NAFLDTIMP1STING1COL1A1IGFBP7PTGDSCOL1A2COL3A1THY1
Genes (8): COL1A1, COL1A2, COL3A1, IGFBP7, PTGDS, STING1, THY1, TIMP1

Column: Table_3.xlsx-Sheet1-Supplementary_table_3_hub_genes_from_brown_module
Caption: Click here for additional data file
Genes (57): AGPAT4, ALDH3A1, CAVIN1, CCDC3, CERCAM, COL14A1, COL16A1, COL1A1, COL1A2, COL3A1, COL4A1, COL4A2, COL4A4, COL5A1, COL6A3, COL8A2, ELOVL7, F3, FBN1, FKBP10, FSTL1, FSTL3, GRAMD1B, IGFBP7, IRAG1, ITPR3, LAMB1, LDAF1, LOXL2, LPCAT4, MFGE8, MXRA8, P3H3, PDGFA, PDGFD, PGF, PKHD1, PKM, PLP2, PLPP2, PROM1, PTGDS, QSOX1, RHBDF1, S100A10, SCD5, SELENOM, SPON1, STING1, SV2A, THY1, TIMP1, TMEM119, TMPRSS3, VASH1, VCAN, VWF
